Source: Rummagene, which extracts columns of genes from supplementary tables. Genes are given as human symbols even where the study used another organism, and not in the table's order.

Genes (145): ABCA3 ADAR ADARB1 AGO1 ANKRD52 APP ARHGAP12 ARHGEF7 ARL9 ARPC2 ATP5MC3 BCL2 BCL2L11 BMPR2 BNIP2 BTN3A1 CAMSAP1 CCDC47 CCND1 CCND2 CDK19 CDKN1A CRIM1 CTSA CXCL8 DAPK3 DDX5 DNMT1 E2F1 E2F3 EEF1A1 EGLN3 EGR2 EIF4G2 ENPP5 EPAS1 ETV1 FASN FBXO28 FBXO31 FLNA FOXJ3 GATA6 GRB10 H2AC17 H4C15 HEXIM1 HIF1A HNRNPUL1 HUWE1 ILF3 ITGB8 JAK1 KANSL1 KMT2D LARP1 LDLR LIMK1 MAN1C1 MAP3K12 MAPK9 MBNL1 MDK MEF2D MLXIP MMP2 MORF4L2 MTMR3 MUC17 MYC NACC2 NAP1L1 NCOA3 NFAT5 NONO NUCKS1 PAIP1 PAPOLA PBXIP1 PGAM1 PHLPP1 PKNOX1 PLXNA1 POGK POGZ PPARA PPARG PPP2R1A PPP2R2A PPP6R3 PSD3 PTBP1 PTEN PTP4A1 PTPRO RAB1B RAB23 RAB5B RAN RB1 RBL1 RBL2 RBM10 RBM12B RNF145 RNF41 RPA2 RPL21 RPS27 RUNX1 RUNX3 SDHA SIRPA SLC25A28 SLC25A3 SLC25A5 SMAD3 SMAD4 SMAD7 SMG1 SON SSRP1 STAT3 STIL STK11 STRBP SURF4 TBC1D15 TCEAL1 TGFBR2 THBS1 TP53INP1 TSG101 TUBB TXN2 UBE2C VEGFA VLDLR WAC WDR82 WEE1 ZBTB4 ZFYVE9 ZNF598 ZNFX1
Column: Data_Sheet_1.docx-1-Gene
Caption: marginally significant trends (0.05 < P < 0.1) with the cancer trait (Figure 2B, **Supplementary Figures 1**)  Click here for additional data file

Paper: PMC6775249
